Paper: PMC11058782 (part 1 of 2)
Source: Rummagene, which extracts columns of genes from supplementary tables. Genes are given as human symbols even where the study used another organism, and not in the table's order.

Column: 41467_2024_47985_MOESM6_ESM.xlsx-CL3_IKAP-gene_ID
Genes (1077): A2M, A4GALT, ABCA12, ABCB4, ACBD3, ACHE, ACKR3, ACSL3, ACSS2, ACTA2, ACTG1, ACTG2, ACTN1, ADAMTS1, ADAMTS5, ADARB1, ADCY1, ADCY8, ADGRE5, AFF4, AGRN, AHDC1, AHNAK, AHNAK2, AJUBA, AK4, AKAP6, AKAP9, ALCAM, ALDH1B1, ALPK2, ALPL, AMIGO1, ANGPTL2, ANGPTL4, ANKRD1, ANKRD12, ANKRD65, ANTXR2, ANXA1, ANXA2, ANXA5, APOD, APOE, APP, AQP3, ARF4, ARHGAP18, ARHGAP20, ARHGEF17, ARHGEF2, ARID4A, ARID5A, ARID5B, ARL4C, ARPC5, ARRDC3, ARRDC4, ARSJ, ARX, ASB18, ASH1L, ASNS, ASPH, ATG101, ATOSA, ATP1B2, ATP2A3, ATP2B1, ATP2B4, ATP8B1, ATP9A, ATRX, ATXN1, AUTS2, AXL, B3GALT2, BAALC, BACE2, BACH2, BAG3, BARD1, BASP1, BBC3, BCAM, BDNF, BEX2, BEX3, BGN, BLCAP, BLTP1, BLVRB, BMP2, BMP4, BMP7, BNIP3, BNIP3L, BRD8, BST2, BTD, BTG1, BTG2, C11orf96, C12orf57, C12orf75, C1QL1, C1QTNF3, C1QTNF7, C1orf122, C1orf198, C1orf21, C1orf54, C6orf62, CA2, CALCRL, CALD1, CALM1, CALM2, CALR, CALU, CAMK2A, CAMK2B, CAMK2N1, CAP2, CAPG, CAPN2, CAPS, CASQ2, CAV1, CAV2, CAV3, CAVIN1, CBFA2T2, CBLN2, CCDC110, CCDC149, CCDC8, CCDC80, CCDC88A, CCN1, CCN2, CD163L1, CD164, CD46, CD63, CD70, CD82, CD9, CD99, CDC42EP3, CDH11, CDH22, CDH8, CDK6, CDKL5, CDKN1A, CDKN2B, CDKN2C, CEACAM1, CEBPB, CEBPD, CEMIP, CFAP20, CFAP96, CFH, CFL2, CGNL1, CHD2, CHD9, CHML, CHPF, CHRM3, CHRNA1, CHST9, CITED2, CKAP4, CLDN10, CLDN6, CLEC18A, CLIC4, CLN5, CLSTN2, CNFN, CNN1, CNN3, CNTN1, CNTNAP3B, COBL, COL11A1, COL12A1, COL14A1, COL15A1, COL19A1, COL1A1, COL1A2, COL20A1, COL24A1, COL27A1, COL4A1, COL4A2, COL4A5, COL5A3, COL6A1, COL6A2, COL9A1, COL9A3, COLGALT2, COLQ, CPA4, CPE, CPEB4, CPLANE1, CPVL, CPXM1, CREB3, CREB3L1, CREBRF, CRIM1, CRIP2, CRYAB, CRYBG3, CSDC2, CSGALNACT1, CSPG4, CSPG5, CST3, CTDSPL, CTHRC1, CTNNA1, CTNNBIP1, CTSC, CTSD, CTSF, CXXC5, CYP46A1, CYRIA, CYSLTR1, CYSTM1, CYTL1, DAAM1, DAB2, DACT3, DBNDD1, DCLK2, DCTPP1, DDAH1, DDHD1, DDR2, DDX17, DDX5, DEK, DEPP1, DGKH, DGKI, DHRS3, DIAPH3, DIPK2A, DISP1, DLC1, DLG1, DLGAP4, DLX5, DMPK, DMRTA1, DNAH11, DNAJB11, DNAJB13, DNAJB2, DNAJB4, DNAJC3, DNER, DOCK7, DOK1, DOK5, DOK7, DPYSL3, DQX1, DST, DSTN, DTNA, DUSP1, DUSP4, DUSP5, DUSP6, DYNC1I1, DYSF, E2F7, EBF1, EBNA1BP2, EDIL3, EEA1, EEF1A2, EFHD1, EGFR, EGR1, EHD2, EHD3, EIF1, EIF4A2, EIF4G2, EIF5, ELAVL2, ELL2, EMC10, EMP1, EMP2, EMP3, EN1, ENAH, ENTREP1, EPAS1, EPHA3, EPHX1, EPS8, ERBB4, ERBIN, ERRFI1, ETS1, ETV4, ETV5, EVA1A, FABP3, FAM111A, FAM114A1, FAM162A, FAM171B, FAM180A, FAM43A, FAM50A, FAT1, FAT3, FBLN1, FBN1, FBXO32, FBXW7, FCGRT, FDFT1, FERMT2, FEZ1, FGD4, FGF1, FGFR1, FGFR3, FHL1, FHL2, FIBCD1, FIBIN, FKBP9, FLNA, FLRT2, FLT3LG, FMOD, FN1, FNBP1L, FNDC3B, FOS, FOSL1, FOSL2, FOXA3, FOXC1, FOXC2, FOXN3, FOXO3, FREM1, FRMD6, FRY, FRZB, FST, FSTL1, FTH1, FTL, FXYD1, FZD2, FZD9, G0S2, GABRA4, GABRB1, GABRD, GADD45A, GADD45B, GADD45G, GALNT5, GALNT7, GALNTL5, GAS6, GBX2, GCC2, GCKR, GDF15, GFOD1, GJD2, GLCCI1, GLI2, GLI3, GLIPR1, GLIPR2, GLRX, GLS, GMFG, GMPR, GNAI1, GNAS, GNB5, GNG12, GNG8, GOLGA4, GOLGB1, GPC1, GPC3, GPC6, GPNMB, GPR37, GPRC5C, GPSM2, GPX1, GPX3, GPX8, GRIA4, GRIP2, GRM5, GRN, GSE1, GSG1L, GSN, GUCY1A1, GUCY1B1, GUK1, H2AC19, H2AC6, H2BC5, H2BC7, H3-3B, H4C8, H4C9, HACD2, HAND2, HAPLN1, HAPLN2, HAPLN3, HAS3, HBEGF, HCLS1, HDAC9, HERC4, HERPUD1, HES1, HES4, HEXIM1, HEY2, HIF1A, HIPK3, HIVEP3, HLA-C, HNRNPU, HOMER3, HOXA13, HPGD, HPX, HRC, HRCT1, HRK, HSP90B1, HSPA4, HSPA5, HSPA6, HSPB1, HSPB3, HSPH1, HTRA1, ID1, ID4, IER2, IER5, IER5L, IFITM3, IGDCC4, IGF2R, IGFBP2, IGFBP4, IGFBP5, IGFBP6, IGFBP7, IL11, IL17B, IL1R1, IMPA2, INHBE, INKA1, INPP4B, INPPL1, INSIG2, INSR, IQGAP1, IRF2BP2, ISG15, ISYNA1, ITGA1, ITGA10, ITGA3, ITGA6, ITGA7, ITGA9, ITGAV, ITGB1, ITGB5, ITGB8, ITIH6, ITM2B, ITM2C, ITPR1, JAG1, JAG2, JDP2, JPH1, JSRP1, JUNB, JUND, KANK2, KCND3, KCNH2, KCNK3, KCNK6, KCNN4, KDELR3, KDM5B, KDM6A, KHDC4, KIAA0040, KISS1R, KITLG, KLF10, KLF12, KLF2, KLF5, KLF6, KLHDC8B, KLHL30, KLHL4, KNG1, KRT18, KYNU, LAMA4, LAMA5, LAMB1, LAMB2, LAMC1, LAMP1, LAPTM4A, LASP1, LATS2, LBH, LDB3, LFNG, LGALS1, LGI2, LGI4, LGR6, LHFPL6, LIMCH1, LITAF, LMCD1, LMNA, LMO4, LMO7, LMOD1, LMOD2, LOX, LOXL2, LOXL3, LPIN1, LPIN2, LPP, LRP1, LRRC17, LRRC4B, LRRC4C, LRRN3, LTBP1, LTBP4, MACF1, MACROD2, MAF, MAFA, MAGED2, MALSU1, MAMDC2, MAML3, MAP1A, MAP1B, MAP1LC3B, MAP1LC3C, MAP3K20, MAP3K7CL, MAP4, MAP6, MARCKS, MARCKSL1, MAST4, MATN3, MBNL1, MBNL2, MCAM, MCM3, MDK, MDM2, MECOM, MEF2A, MEF2C, MEST, MFAP4, MFGE8, MFSD6, MGLL, MGP, MGST3, MIA, MIMS2, MLC1, MN1, MRAS, MRC2, MRLN, MRPS6, MSMP, MSTN, MT-CO1, MT-CO2, MT-ND4, MT2A, MT3, MXD1, MYADM, MYBPC2, MYBPHL, MYCN, MYH3, MYH9, MYL11, MYL12A, MYL12B, MYL6, MYLIP, MYLK, MYO1B, MYO6, MYOZ1, N4BP2L2, NACC2, NBPF9, NBR1, NCAM1, NCAN, NCK2, NDRG1, NDRG2, NECTIN2, NEDD9, NEFH, NES, NEXN, NFIB, NHERF2, NHLRC3, NHS, NIBAN1, NINJ1, NKAIN2, NPC2, NR2F1, NR2F2, NR3C1, NR4A2, NR5A2, NRGN, NRIP1, NT5E, NTRK2, NTRK3, NUAK1, NUCB2, NUDT4, NUMA1, NUP210L, NUPR1, OBSL1, OGT, OLFM3, OLFML2A, OLFML2B, OXR1, OXTR, P4HA1, P4HA2, P4HB, PAK3, PALLD, PALM2AKAP2, PALMD, PAM, PAPPA, PAPSS2, PARP14, PBXIP1, PCDHGA10, PCLO, PCP4, PCSK1, PCSK1N, PCSK2, PCSK7, PDE4D, PDE4DIP, PDGFA, PDGFC, PDGFRB, PDIA3, PDIA4, PDLIM1, PDLIM2, PDLIM7, PDRG1, PEG10, PEG3, PFN2, PGAM2, PGM1, PGM2, PGM2L1, PHACTR2, PHLDA1, PHLDA3, PHLDB1, PHYH, PIK3IP1, PIK3R1, PIK3R3, PIM1, PITPNC1, PJA2, PKDCC, PKIG, PLAC1, PLAU, PLEKHA4, PLEKHH2, PLEKHO1, PLK2, PLOD2, PLXNA2, PMAIP1, PMP22, PNPLA3, PNRC1, POLD3, POLR1F, POLR2J3, PPARGC1A, PPDPF, PPFIA4, PPIC, PPP1CB, PPP1R12B, PPP1R14B, PPP1R14C, PPP1R15A, PPP1R1B, PPP2R5A, PPP3CA, PRICKLE2, PRKCA, PRKG1, PROSER2, PRRG4, PRRT2, PRRX1, PRSS23, PTGFRN, PTGR1, PTPN14, PTPRG, PTPRN, PTPRT, PWWP3B, RAB13, RAB27B, RAB32, RALYL, RAMP1, RANBP3L, RANGAP1, RASD1, RASSF1, RASSF8, RBM5, RCAN1, RCAN2, RFTN2, RGS16, RGS2, RGS3, RHBDF1, RHBDL2, RHOBTB3, RHOC, RIN2, RND3, RNF144B, RNF150, ROCK1, ROCK2, RPE65, RPRML, RPS13, RPS27, RRAD, RRAS, RRBP1, RSRC2, RSRP1, RUNX1, RUNX1T1, RYR2, S100A10, S100A11, S100A13, S100A16, S100A2, S100A4, SACS, SAMD4A, SAMD5, SAP30, SASH1, SCGB3A2, SCRG1, SDC2, SDCBP, SEL1L2, SELENOW, SEMA3A, SEMA3B, SEMA3E, SEMA5A, SEPTIN11, SEPTIN4, SERINC2, SERPINE1, SERPINE2, SERPINF1, SERPINI1, SERTAD1, SESN3, SEZ6L2, SFRP1, SH2D3C, SH3BGRL, SH3BGRL3, SHC2, SHD, SHISA2, SHMT2, SHOC1, SHOX2, SHROOM2, SHROOM3, SIPA1L1, SIX1, SIX4, SKIL, SLC14A1, SLC20A1, SLC20A2, SLC22A9, SLC26A7, SLC28A2, SLC35D2, SLC38A2, SLC38A4, SLC38A6, SLC40A1, SLC48A1, SLC5A3, SLC7A5, SLC7A8, SLFN12, SLITRK2, SMAD7, SMAD9, SMARCA1, SMARCA2, SMCO1, SMIM10, SMIM14, SMIM5, SMTN, SMYD1, SNAP25, SNAPC1, SNED1, SNTA1, SNX22, SOCS3, SOD3, SON, SORBS1, SORCS2, SORL1, SORT1, SOX4, SOX9, SPARC, SPATS2L, SPEG, SPHK1, SPNS2, SPOCK3, SPRY1, SPRY2, SPRY4, SPTAN1, SPTBN1, SQSTM1, SRGAP2, SRPX2, SRRM4, SSBP2, ST3GAL5, STC1, STK17A, STK38L, STK39, STUM, SVIL, SWAP70, SYNE1, SYNE2, SYNM, SYT17, SYTL2, SZT2, TACC1, TAF7, TAGLN, TAGLN2, TANC1, TAX1BP1, TBC1D8B, TCAP, TCEAL2, TCEAL3, TCEAL9, TCF4, TCF7L1, TCF7L2, TENT5A, TET2, TGFB1I1, TGFBR2, TGIF1, THBS1, THRB, THSD4, THSD7A, THY1, TIAM2, TIMP1, TIMP2, TIMP3, TLE1, TM4SF1, TM7SF2, TM7SF3, TMED9, TMEM100, TMEM106C, TMEM132A, TMEM45A, TMEM47, TMEM54, TMEM59L, TMEM63A, TMEM74B, TMSB4X, TMT1B, TMTC1, TNFRSF12A, TNFRSF19, TNFSF9, TNNC1, TNNC2, TNNI1, TNNT2, TNRC6B, TNS2, TOB1, TOX, TP53I3, TP53INP1, TP73, TPM1, TPM2, TPM4, TPT1, TRIB2, TRIB3, TRIM36, TRIM47, TRIM56, TRIP11, TRIP6, TRPS1, TRPV4, TSC22D2, TSC22D3, TTC3, TTLL7, TTLL9, TUBA4A, TUBB6, TUG1, TULP4, TWIST1, TWSG1, TXNIP, TYR, UBC, UCMA, UCP2, UGCG, UGP2, UGT2B7, UNC45B, UNC5C, UTRN, VCL, VEGFA, VEGFC, VGLL2, VIM, VLDLR, VMP1, VSIR, VSNL1, VWA1, WNT4, WSB1, WWP2, WWTR1, XBP1, XYLT1, YAP1, YBX3, YPEL3, YPEL5, YWHAZ, ZBTB20, ZEB1, ZFHX3, ZFP36L1, ZFP36L2, ZNF106, ZNF217, ZNF385A, ZNF462, ZNF467, ZNF471, ZNF493, ZNF503, ZNF519, ZNF561, ZNF618, ZNF638, ZNF667, ZNF804A, ZNF91, ZSCAN18, ZSCAN30

Column: 41467_2024_47985_MOESM6_ESM.xlsx-MGG4_NesHI-ENSEMBL_ID
Genes (395): A2M, ABTB1, ACP5, ADAMTS15, ADAMTS16, AEBP1, AGRN, AKAP12, ALDH3B1, ALK, ALPK2, ANGPTL7, ANKRD1, ANKRD44, ANKUB1, ANXA1, ANXA5, APOD, APOE, APOLD1, ARHGAP20, ARHGAP24, ARHGAP42, ARHGEF4, ARHGEF40, ARID5A, ARL4C, ASB11, ASPA, ATF3, ATG16L2, ATP1A1, ATP1B2, ATP1B4, ATP6V1C2, AURKA, AXL, AZGP1, BAG3, BAIAP2, BEST1, BFSP1, BGN, BMF, BMP7, BTG1, C10orf90, C12orf76, C1orf21, CABLES1, CAPN3, CAPN6, CAPS, CAV1, CCDC14, CCDC149, CCN3, CCR7, CD44, CD70, CD74, CD82, CDC42EP3, CDCA2, CDCA3, CDH19, CDH24, CDH6, CDH7, CDK1, CDKN1A, CDKN2B, CEACAM1, CITED1, CKAP2L, CLEC3A, CLIP3, CLU, CNIH2, CNTNAP4, COCH, COL11A2, COL14A1, COL20A1, COL22A1, COL24A1, COL4A2, COL4A6, COL5A2, COL5A3, COL6A1, COL6A2, COL7A1, COL9A2, COLEC12, CORO2B, CPB1, CPE, CPM, CPT1C, CRACD, CRB2, CRYAB, CSGALNACT1, CSPG4, CTSB, CTSD, CTSF, CX3CL1, DCC, DCHS1, DCT, DDIT3, DDR1, DHRS2, DIPK1C, DKK3, DLC1, DLK1, DNAJB1, DNAJB2, DRAXIN, DUSP10, DUSP4, DUSP6, ECHDC2, ECM1, EGR2, EHBP1L1, EHD2, ELN, EMILIN1, EML6, EMP1, EMP3, EPAS1, ESPL1, ESRP1, ETV6, FAM111A, FAM131B, FBLN1, FBN3, FBXL7, FGFR1, FHOD3, FLCN, FLNC, FLRT2, FOS, FREM1, FRMD6, FRZB, FST, FSTL1, FTL, GADD45B, GAS7, GCNT1, GCNT2, GDF15, GDNF, GEM, GJA3, GLMP, GMIP, GPC4, GPNMB, GPR37, GPR37L1, GPRC5A, GPRC5B, GRIP2, GRN, GSTA1, GTSE1, GYG2, HAP1, HAPLN3, HAS3, HJURP, HKDC1, HRK, HSPA6, HSPB1, ID4, IFI16, IGFBP7, IGSF3, IL16, IL17RB, IL1R1, IL6R, ILDR2, INCENP, INKA2, INPP4B, IQGAP3, IRAK2, ISG20, ITGA3, ITGA7, ITPKB, ITPR3, JUN, KANK2, KCNF1, KCNN4, KIAA1549L, KIF20A, KIF23, KIFC2, KLF5, KPNA2, LAMA3, LAMA4, LAMA5, LAMB1, LAMB2, LAMC1, LAT2, LCE1A, LCE1C, LCNL1, LGALS1, LGI4, LHFPL2, LHFPL3, LMNA, LMO7, LPAR2, LPL, LRP10, LRPAP1, LRRC15, LRRC4B, LTBP1, LY96, MANBA, MATN2, MCOLN3, MDK, MELTF, MERTK, MEST, MET, MFGE8, MGP, MICALL2, MIMS2, MLANA, MLC1, MLXIP, MMP14, MMP17, MRC2, MTMR11, MXD3, MYLK, MYO10, NAB2, NDC80, NEDD9, NES, NEURL1B, NGEF, NGFR, NHSL3, NIBAN1, NID1, NIPAL3, NLRP1, NPAS1, NR5A1, NRP2, NSG1, NUPR1, OPTN, OSBPL10, OTOF, P2RX7, PABPC1L, PADI2, PAK3, PDGFA, PDGFC, PDLIM3, PDZRN4, PEX5L, PGM2L1, PHLDA1, PIF1, PLAT, PLEKHA4, PLEKHA6, PLEKHH2, PLK2, PLPPR5, PLXNA3, PLXNB2, PMEL, POGLUT3, POSTN, PPP1R14C, PPP1R15A, PRICKLE2, PRSS12, PSRC1, PTGDS, PTN, PTPRM, RACGAP1, RENBP, RIMS2, RNF152, RNF43, ROBO1, S100A10, S100A11, S100A16, S100A4, SACK1D, SAMD4A, SAMD5, SAT1, SCARA3, SCN4B, SDC2, SEL1L3, SELENOP, SEMA3C, SEMA5A, SERPINE1, SERPINE2, SERPINI1, SEZ6L2, SGCD, SHC2, SHROOM2, SIRPA, SLC22A17, SLC25A25, SLC26A11, SLC3A2, SLC6A12, SLCO3A1, SLITRK6, SMTN, SOD3, SORCS1, SORCS2, SORT1, SPARC, SPARCL1, SPHK1, SPON2, SPRY4, SPTBN1, SQSTM1, STK32A, STX3, SV2C, TACC1, TCN1, TFAP2C, TGIF1, TIMP1, TIMP2, TIMP3, TMPRSS9, TNC, TNFRSF14, TOP2A, TP53INP2, TP73, TRAM2, TRIM63, TRPV4, TUBA4A, TYR, UBA7, UBALD2, UBE2C, UCN2, VGF, WFIKKN2, WNT7B, WSB1, WWTR1, YPEL4, ZFP36L1, ZNF436, ZNF703, ZNF83, ZYX

Column: 41467_2024_47985_MOESM6_ESM.xlsx-MGG4_NesHI-gene_ID; 41467_2024_47985_MOESM6_ESM.xlsx-NesHI_and_CL3_signatures-NesHI
Genes (394): A2M, ABTB1, ACP5, ADAMTS15, ADAMTS16, AEBP1, AGRN, AKAP12, ALDH3B1, ALK, ALPK2, ANGPTL7, ANKRD1, ANKRD44, ANKUB1, ANXA1, ANXA5, APOD, APOE, APOLD1, ARHGAP20, ARHGAP24, ARHGAP42, ARHGEF4, ARHGEF40, ARID5A, ARL4C, ASB11, ASPA, ATF3, ATG16L2, ATP1A1, ATP1B2, ATP1B4, ATP6V1C2, AURKA, AXL, AZGP1, BAG3, BAIAP2, BEST1, BFSP1, BGN, BMF, BMP7, BTG1, C10orf90, C12orf76, C1orf21, CABLES1, CAPN3, CAPN6, CAPS, CAV1, CCDC14, CCDC149, CCR7, CD44, CD70, CD74, CD82, CDC42EP3, CDCA2, CDCA3, CDH19, CDH24, CDH6, CDH7, CDK1, CDKN1A, CDKN2B, CEACAM1, CITED1, CKAP2L, CLEC3A, CLIP3, CLU, CNIH2, CNTNAP4, COCH, COL11A2, COL14A1, COL20A1, COL22A1, COL24A1, COL4A2, COL4A6, COL5A2, COL5A3, COL6A1, COL6A2, COL7A1, COL9A2, COLEC12, CORO2B, CPB1, CPE, CPM, CPT1C, CRACD, CRB2, CRYAB, CSGALNACT1, CSPG4, CTSB, CTSD, CTSF, CX3CL1, DCC, DCHS1, DCT, DDIT3, DDR1, DHRS2, DIPK1C, DKK3, DLC1, DLK1, DNAJB1, DNAJB2, DRAXIN, DUSP10, DUSP4, DUSP6, ECHDC2, ECM1, EGR2, EHBP1L1, EHD2, ELN, EMILIN1, EML6, EMP1, EMP3, EPAS1, ESPL1, ESRP1, ETV6, FAM111A, FAM131B, FBLN1, FBN3, FBXL7, FGFR1, FHOD3, FLCN, FLNC, FLRT2, FOS, FREM1, FRMD6, FRZB, FST, FSTL1, FTL, GADD45B, GAS7, GCNT1, GCNT2, GDF15, GDNF, GEM, GJA3, GLMP, GMIP, GPC4, GPNMB, GPR37, GPR37L1, GPRC5A, GPRC5B, GRIP2, GRN, GSTA1, GTSE1, GYG2, HAP1, HAPLN3, HAS3, HJURP, HKDC1, HRK, HSPA6, HSPB1, ID4, IFI16, IGFBP7, IGSF3, IL16, IL17RB, IL1R1, IL6R, ILDR2, INCENP, INKA2, INPP4B, IQGAP3, IRAK2, ISG20, ITGA3, ITGA7, ITPKB, ITPR3, JUN, KANK2, KCNF1, KCNN4, KIAA1549L, KIF20A, KIF23, KIFC2, KLF5, KPNA2, LAMA3, LAMA4, LAMA5, LAMB1, LAMB2, LAMC1, LAT2, LCE1A, LCE1C, LCNL1, LGALS1, LGI4, LHFPL2, LHFPL3, LMNA, LMO7, LPAR2, LPL, LRP10, LRPAP1, LRRC15, LRRC4B, LTBP1, LY96, MANBA, MATN2, MCOLN3, MDK, MELTF, MERTK, MEST, MET, MFGE8, MGP, MICALL2, MIMS2, MLANA, MLC1, MLXIP, MMP14, MMP17, MRC2, MTMR11, MXD3, MYLK, MYO10, NAB2, NDC80, NEDD9, NES, NEURL1B, NGEF, NGFR, NHSL3, NIBAN1, NID1, NIPAL3, NLRP1, NPAS1, NR5A1, NRP2, NSG1, NUPR1, OPTN, OSBPL10, OTOF, P2RX7, PABPC1L, PADI2, PAK3, PDGFA, PDGFC, PDLIM3, PDZRN4, PEX5L, PGM2L1, PHLDA1, PIF1, PLAT, PLEKHA4, PLEKHA6, PLEKHH2, PLK2, PLPPR5, PLXNA3, PLXNB2, PMEL, POGLUT3, POSTN, PPP1R14C, PPP1R15A, PRICKLE2, PRSS12, PSRC1, PTGDS, PTN, PTPRM, RACGAP1, RENBP, RIMS2, RNF152, RNF43, ROBO1, S100A10, S100A11, S100A16, S100A4, SACK1D, SAMD4A, SAMD5, SAT1, SCARA3, SCN4B, SDC2, SEL1L3, SELENOP, SEMA3C, SEMA5A, SERPINE1, SERPINE2, SERPINI1, SEZ6L2, SGCD, SHC2, SHROOM2, SIRPA, SLC22A17, SLC25A25, SLC26A11, SLC3A2, SLC6A12, SLCO3A1, SLITRK6, SMTN, SOD3, SORCS1, SORCS2, SORT1, SPARC, SPARCL1, SPHK1, SPON2, SPRY4, SPTBN1, SQSTM1, STK32A, STX3, SV2C, TACC1, TCN1, TFAP2C, TGIF1, TIMP1, TIMP2, TIMP3, TMPRSS9, TNC, TNFRSF14, TOP2A, TP53INP2, TP73, TRAM2, TRIM63, TRPV4, TUBA4A, TYR, UBA7, UBALD2, UBE2C, UCN2, VGF, WFIKKN2, WNT7B, WSB1, WWTR1, YPEL4, ZFP36L1, ZNF436, ZNF703, ZNF83, ZYX

Column: 41467_2024_47985_MOESM6_ESM.xlsx-MGG18_NesHI-ENSEMBL_ID
Genes (651): ABCA12, ABCA7, ABCC3, ACSBG1, ACSS3, ACTN4, ADAMTS1, ADGRA2, ADGRE5, ADGRF1, ADGRG6, ADGRL3, ADORA2B, ADRA1D, AFDN, AGR2, AGRN, AHNAK2, AHR, ALDH3A1, ALDH3A2, ALPK1, ALPL, ALS2CL, AMIGO2, ANK1, ANK2, ANLN, ANOS1, ANXA1, AOPEP, AP3B2, APBA2, APOC1, APOE, AQP3, ARC, ARHGAP11A, ARHGAP21, ARHGAP26, ARHGDIB, ARHGEF10, ARHGEF37, ARID5B, ARL4A, ARSF, ASB2, ATF3, ATIC, ATOSA, ATP13A3, ATP1A3, ATP1B3, ATP8B1, ATP9A, AURKA, AZGP1, B4GALT1, BBOX1, BCL11B, BHLHE40, BHLHE41, BID, BMP1, BMP5, BTBD19, BTG1, BTG2, BTG3, BUB1B, C1GALT1, CA12, CA9, CADM1, CAP2, CAPN13, CASK, CAST, CCDC197, CCDC9B, CCL2, CCN1, CCNF, CD109, CD38, CD44, CD59, CD82, CDC25B, CDC42EP1, CDC42EP3, CDH11, CDH2, CDKN1A, CDKN2B, CELSR2, CGN, CHD5, CHI3L1, CHN1, CHRNA9, CHST6, CKAP4, CLCA4, CLIP1, CLIP4, CLU, CMKLR1, CNN3, CNR1, COBLL1, COL16A1, COL1A1, COL1A2, COL5A1, COL7A1, CPD, CPXM2, CRACDL, CROT, CRYAB, CRYBG1, CSF1, CSGALNACT1, CSRNP1, CTSA, CTSB, CTSC, CUBN, CXADR, CXCL10, CXCL11, CXCL14, CXCR4, CYB5R3, CYSTM1, DAG1, DCBLD1, DCHS2, DCLK2, DDIT3, DDR2, DDX24, DENND11, DHRS3, DIRAS3, DLC1, DLG1, DMD, DNAH10, DNAJC1, DNASE2, DNER, DNM1, DOK5, DPP8, DRAXIN, DRD1, DSC2, DSE, DST, DUSP4, DUSP7, DUSP8, DYNC1H1, DYRK3, ECE1, EEA1, EEIG1, EGF, EGLN3, EGR3, EHD2, EMC10, EMILIN2, EML1, ENC1, ENO2, ENTPD2, EPB41L2, EPHA2, EPHX1, EREG, ESPN, ESR1, EVL, EXTL3, FABP4, FAM107A, FAM124A, FAM167A, FAM20C, FANCI, FBN1, FBN2, FGFBP1, FGFBP2, FGFR3, FHDC1, FHL1, FKBP5, FN1, FOSL1, FOXC1, FRMD4A, FRMD4B, FRMD6, FRMD8, FSTL1, FTH1, FTL, FXYD5, FYN, FZD3, FZD7, G0S2, GABRA3, GABRA4, GABRE, GAD1, GALNT14, GAS1, GAS2L3, GAS7, GBA1, GBP1, GBP2, GBP5, GCLC, GEM, GGT5, GHR, GJA1, GJB3, GJB6, GLIPR1, GLIS3, GMPR, GNAI1, GPC1, GPC4, GPNMB, GRAMD2A, GRB10, GRHL1, GRHL3, GSDMC, GSN, GUCY1A1, GUCY1A2, HAS3, HBEGF, HEG1, HES1, HES4, HEXB, HEY1, HEY2, HIVEP2, HMGN3, HOMER2, HR, HS6ST2, HSBP1L1, HSD11B1, HSPA6, ICOSLG, ID1, ID3, IDH3A, IFFO2, IFI16, IFI27L2, IFI44L, IFI6, IFITM3, IGDCC4, IGFBP3, IGFBP4, IGFBP7, IGFL1, IL11RA, IL15RA, IL17RE, IL33, INF2, INHBB, INSYN1, INTS10, IRF6, IRS2, ITGA4, ITGA5, ITGB2, ITGB5, ITGB8, ITPR1, JAG1, JAK1, JDP2, KAT2B, KCNIP3, KHDRBS3, KIAA1217, KIF13B, KIF1A, KIF23, KIF26B, KITLG, KLF13, KLF4, KLF5, KNL1, KNSTRN, KPNA1, KPNA2, KRT15, KRT16, KRT17, KRT5, KRT6A, KRT6B, KRT75, KRT8, KRT80, KYNU, L1CAM, LAMA4, LAMA5, LAMB3, LAMP2, LARP6, LEFTY2, LGALS3BP, LGMN, LGR4, LIF, LIMD1, LIPG, LIPH, LOX, LOXL1, LPL, LRIG1, LRRC2, LRRC8B, LRRC8D, LYPD1, MAFF, MAGI1, MAN2A2, MAP1A, MBNL1, MBNL2, MCAM, MCOLN3, MED13L, MEST, METRNL, MFAP4, MFGE8, MFSD2A, MGAT5, MGP, MGST1, MIB2, MICALL2, MKI67, MLXIPL, MMP14, MROH6, MRTFA, MTURN, MX1, MYBPH, MYH9, MYO10, MYO6, MYORG, NAV1, NCOA7, NDC80, NECTIN4, NEIL3, NEO1, NEURL1B, NFE2L2, NFIC, NFKB2, NHERF1, NHSL1, NIBAN1, NID1, NIN, NIPA2, NIPAL3, NLGN4X, NOTCH1, NOTCH2, NOTCH3, NPDC1, NPR2, NPR3, NR1D1, NR4A1, NRARP, NRBP2, NRP1, NSMF, NTN1, NTRK2, NUP210, NUPR1, NUSAP1, OGFRL1, OLFM1, OLFM2, OPHN1, PAPLN, PAPPA, PARP14, PAX6, PCDH8, PCDHGC3, PDE7A, PDE8A, PDGFB, PDK3, PDZD2, PDZD8, PEA15, PEAK1, PEG10, PELI1, PELI2, PGM2L1, PHIP, PHLDA2, PHLDA3, PI15, PIAS1, PID1, PIF1, PKDCC, PLAT, PLAU, PLAUR, PLEKHH2, PLK2, PLXDC2, PLXNA2, PNMA2, PNPLA2, POLG, POU2AF1, POU2AF3, PPFIBP1, PPIC, PPM1E, PPP1R3C, PRC1, PRICKLE2, PRIMA1, PRKCE, PRRG4, PSME4, PTGFR, PTK2B, PTN, PTP4A1, PTPRF, PTPRZ1, PXDC1, PXDN, PXYLP1, PYGL, RAB11FIP1, RAB3IP, RAI14, RASD1, RASSF6, RBM47, RBPMS, RCAN1, RCCD1, RCOR1, RELB, RHOB, RHOV, RHPN2, RIPK2, RNF112, RNF24, RORA, RRAGD, RRAS, RUNX1, RUNX3, S100A10, S100A16, S100A2, S100A3, S100A4, SACK1A, SACS, SALL4, SAMD4A, SAPCD2, SAT1, SCG2, SCG5, SCRN1, SDC4, SEL1L3, SELENBP1, SERPINE1, SERPINE2, SETD7, SFN, SFRP1, SFRP2, SGCE, SGMS2, SH2D4A, SH3BGRL2, SH3BGRL3, SH3BP2, SH3BP4, SH3RF2, SHC1, SHISA3, SHISA5, SHOX2, SHTN1, SIPA1L1, SIPA1L2, SLC12A2, SLC1A4, SLC22A23, SLC26A7, SLC38A1, SLC38A2, SLC44A1, SLC46A3, SLC47A1, SLC4A7, SLC7A11, SLC7A7, SLC9A1, SLCO3A1, SLFN5, SLPI, SMAD1, SMOX, SNX16, SOCS6, SOX7, SPAG9, SPARC, SPECC1, SPINT1, SPOCK2, SQSTM1, SSTR2, ST3GAL5, ST8SIA1, ST8SIA2, STAC, STAC2, STAT3, STC2, STEAP3, STON2, STX1A, SUSD2, SUSD4, SUSD6, SYNJ2, TACC2, TENT5A, TEX15, TFRC, TGFB2, TGFB3, THSD7B, THY1, TICRR, TIMP1, TIMP2, TIPE3, TJP1, TJP2, TLE1, TLN2, TMC7, TMCC2, TMED3, TMEM106C, TMEM158, TMEM164, TMEM63A, TMEM63C, TMPRSS2, TNC, TNFAIP2, TNFAIP3, TNFAIP6, TNFRSF12A, TNIK, TNIP3, TNS2, TOM1L1, TPD52, TPM1, TPM2, TPP1, TPPP, TRABD2B, TRAF3IP3, TRAK2, TRIB1, TRIM36, TRIM45, TRIM9, TRMT61A, TSHZ2, TSPAN4, TTLL5, UNC13B, UNC5C, USP3, VASN, VCAM1, VCAN, VCL, VDR, VEGFC, VIM, VPS13C, VPS18, WDR1, WWC3, XDH, YBX3, ZDHHC11B, ZFPM2, ZNF367, ZNF608, ZNF750, ZNFX1, ZYX

Column: 41467_2024_47985_MOESM6_ESM.xlsx-MGG18_NesHI-gene_ID; 41467_2024_47985_MOESM6_ESM.xlsx-NesHI_and_CL3_signatures-Unnamed_3
Genes (653): ABCA12, ABCA7, ABCC3, ACSBG1, ACSS3, ACTN4, ADAMTS1, ADGRA2, ADGRE5, ADGRF1, ADGRG6, ADGRL3, ADORA2B, ADRA1D, AFDN, AGR2, AGRN, AHNAK2, AHR, ALDH3A1, ALDH3A2, ALPK1, ALPL, ALS2CL, AMIGO2, ANK1, ANK2, ANLN, ANOS1, ANXA1, AOPEP, AP3B2, APBA2, APOC1, APOE, AQP3, ARC, ARHGAP11A, ARHGAP11B, ARHGAP21, ARHGAP26, ARHGDIB, ARHGEF10, ARHGEF37, ARID5B, ARL4A, ARSF, ASB2, ATF3, ATIC, ATOSA, ATP13A3, ATP1A3, ATP1B3, ATP8B1, ATP9A, AURKA, AZGP1, B4GALT1, BBOX1, BCL11B, BHLHE40, BHLHE41, BID, BMP1, BMP5, BTBD19, BTG1, BTG2, BTG3, BUB1B, C1GALT1, CA12, CA9, CADM1, CAP2, CAPN13, CASK, CAST, CCDC197, CCDC9B, CCL2, CCN1, CCNF, CD109, CD38, CD44, CD59, CD82, CDC25B, CDC42EP1, CDC42EP3, CDH11, CDH2, CDKN1A, CDKN2B, CELSR2, CGN, CHD5, CHI3L1, CHN1, CHRNA9, CHST6, CKAP4, CLCA4, CLIP1, CLIP4, CLU, CMKLR1, CNN3, CNR1, COBLL1, COL16A1, COL1A1, COL1A2, COL5A1, COL7A1, CPD, CPXM2, CRACDL, CROT, CRYAB, CRYBG1, CSF1, CSGALNACT1, CSRNP1, CTSA, CTSB, CTSC, CUBN, CXADR, CXCL10, CXCL11, CXCL14, CXCR4, CYB5R3, CYSTM1, DAG1, DCBLD1, DCHS2, DCLK2, DDIT3, DDR2, DDX24, DENND11, DHRS3, DIRAS3, DLC1, DLG1, DMD, DNAH10, DNAJC1, DNASE2, DNER, DNM1, DOK5, DPP8, DRAXIN, DRD1, DSC2, DSE, DST, DUSP4, DUSP7, DUSP8, DYNC1H1, DYRK3, ECE1, EEA1, EEIG1, EGF, EGLN3, EGR3, EHD2, EMC10, EMILIN2, EML1, ENC1, ENO2, ENTPD2, EPB41L2, EPHA2, EPHX1, EREG, ESPN, ESR1, EVL, EXTL3, FABP4, FAM107A, FAM124A, FAM167A, FAM20C, FANCI, FBN1, FBN2, FGFBP1, FGFBP2, FGFR3, FHDC1, FHL1, FKBP5, FN1, FOSL1, FOXC1, FRMD4A, FRMD4B, FRMD6, FRMD8, FSTL1, FTH1, FTL, FXYD5, FYN, FZD3, FZD7, G0S2, GABRA3, GABRA4, GABRE, GAD1, GALNT14, GAS1, GAS2L3, GAS7, GBA1, GBP1, GBP2, GBP5, GCLC, GEM, GGT5, GHR, GJA1, GJB3, GJB6, GLIPR1, GLIS3, GMPR, GNAI1, GPC1, GPC4, GPNMB, GRAMD2A, GRB10, GRHL1, GRHL3, GSDMC, GSN, GUCY1A1, GUCY1A2, HAS3, HBEGF, HEG1, HES1, HES4, HEXB, HEY1, HEY2, HIVEP2, HMGN3, HOMER2, HR, HS6ST2, HSBP1L1, HSD11B1, HSPA6, ICOSLG, ID1, ID3, IDH3A, IFFO2, IFI16, IFI27L2, IFI44L, IFI6, IFITM3, IGDCC4, IGFBP3, IGFBP4, IGFBP7, IGFL1, IL11RA, IL15RA, IL17RE, IL33, INF2, INHBB, INSYN1, INTS10, IRF6, IRS2, ITGA4, ITGA5, ITGB2, ITGB5, ITGB8, ITPR1, JAG1, JAK1, JDP2, KAT2B, KCNIP3, KHDRBS3, KIAA1217, KIF13B, KIF1A, KIF23, KIF26B, KITLG, KLF13, KLF4, KLF5, KNL1, KNSTRN, KPNA1, KPNA2, KRT15, KRT16, KRT17, KRT5, KRT6A, KRT6B, KRT75, KRT8, KRT80, KYNU, L1CAM, LAMA4, LAMA5, LAMB3, LAMP2, LARP6, LEFTY2, LGALS3BP, LGMN, LGR4, LIF, LIMD1, LIPG, LIPH, LOX, LOXL1, LPL, LRIG1, LRRC2, LRRC8B, LRRC8D, LYPD1, MAFF, MAGI1, MAN2A2, MAP1A, MBNL1, MBNL2, MCAM, MCOLN3, MED13L, MEST, METRNL, MFAP4, MFGE8, MFSD2A, MGAT5, MGP, MGST1, MIB2, MICALL2, MKI67, MLXIPL, MMP14, MROH6, MRTFA, MT-CO1, MTURN, MX1, MYBPH, MYH9, MYO10, MYO6, MYORG, NAV1, NCOA7, NDC80, NECTIN4, NEIL3, NEO1, NEURL1B, NFE2L2, NFIC, NFKB2, NHERF1, NHSL1, NIBAN1, NID1, NIN, NIPA2, NIPAL3, NLGN4X, NOTCH1, NOTCH2, NOTCH3, NPDC1, NPR2, NPR3, NR1D1, NR4A1, NRARP, NRBP2, NRP1, NSMF, NTN1, NTRK2, NUP210, NUPR1, NUSAP1, OGFRL1, OLFM1, OLFM2, OPHN1, PAPLN, PAPPA, PARP14, PAX6, PCDH8, PCDHGC3, PDE7A, PDE8A, PDGFB, PDK3, PDZD2, PDZD8, PEA15, PEAK1, PEG10, PELI1, PELI2, PGM2L1, PHIP, PHLDA2, PHLDA3, PI15, PIAS1, PID1, PIF1, PKDCC, PLAT, PLAU, PLAUR, PLEKHH2, PLK2, PLXDC2, PLXNA2, PNMA2, PNPLA2, POLG, POU2AF1, POU2AF3, PPFIBP1, PPIC, PPM1E, PPP1R3C, PRC1, PRICKLE2, PRIMA1, PRKCE, PRRG4, PSME4, PTGFR, PTK2B, PTN, PTP4A1, PTPRF, PTPRZ1, PXDC1, PXDN, PXYLP1, PYGL, RAB11FIP1, RAB3IP, RAI14, RASD1, RASSF6, RBM47, RBPMS, RCAN1, RCCD1, RCOR1, RELB, RHOB, RHOV, RHPN2, RIPK2, RNF112, RNF24, RORA, RRAGD, RRAS, RUNX1, RUNX3, S100A10, S100A16, S100A2, S100A3, S100A4, SACK1A, SACS, SALL4, SAMD4A, SAPCD2, SAT1, SCG2, SCG5, SCRN1, SDC4, SEL1L3, SELENBP1, SERPINE1, SERPINE2, SETD7, SFN, SFRP1, SFRP2, SGCE, SGMS2, SH2D4A, SH3BGRL2, SH3BGRL3, SH3BP2, SH3BP4, SH3RF2, SHC1, SHISA3, SHISA5, SHOX2, SHTN1, SIPA1L1, SIPA1L2, SLC12A2, SLC1A4, SLC22A23, SLC26A7, SLC38A1, SLC38A2, SLC44A1, SLC46A3, SLC47A1, SLC4A7, SLC7A11, SLC7A7, SLC9A1, SLCO3A1, SLFN5, SLPI, SMAD1, SMOX, SNX16, SOCS6, SOX7, SPAG9, SPARC, SPECC1, SPINT1, SPOCK2, SQSTM1, SSTR2, ST3GAL5, ST8SIA1, ST8SIA2, STAC, STAC2, STAT3, STC2, STEAP3, STON2, STX1A, SUSD2, SUSD4, SUSD6, SYNJ2, TACC2, TENT5A, TEX15, TFRC, TGFB2, TGFB3, THSD7B, THY1, TICRR, TIMP1, TIMP2, TIPE3, TJP1, TJP2, TLE1, TLN2, TMC7, TMCC2, TMED3, TMEM106C, TMEM158, TMEM164, TMEM63A, TMEM63C, TMPRSS2, TNC, TNFAIP2, TNFAIP3, TNFAIP6, TNFRSF12A, TNIK, TNIP3, TNS2, TOM1L1, TPD52, TPM1, TPM2, TPP1, TPPP, TRABD2B, TRAF3IP3, TRAK2, TRIB1, TRIM36, TRIM45, TRIM9, TRMT61A, TSHZ2, TSPAN4, TTLL5, UNC13B, UNC5C, USP3, VASN, VCAM1, VCAN, VCL, VDR, VEGFC, VIM, VPS13C, VPS18, WDR1, WWC3, XDH, YBX3, ZDHHC11B, ZFPM2, ZNF367, ZNF608, ZNF750, ZNFX1, ZYX
